Gene lists read by software from the paper's tables and supplementary files (Rummagene). Names were converted to human gene symbols, whatever the organism studied; row order is not kept.

Genes (773): A2M, ABHD14A, ABHD18, ABLIM1, ABRACL, ACADM, ACAT1, ACKR3, ACO2, ACOT13, ACTB, ACTC1, ACTG1, ACTN2, ACYP2, ADAMTS5, ADAMTS8, ADAMTS9, ADGRB2, ADPRHL1, AEBP1, AFAP1L1, AGT, AKAP12, ALDOC, ALPK2, ALPK3, ANKRD1, ANKS1B, ANTXR2, ANXA1, ANXA11, ANXA2, ANXA5, AP1S2, AP2S1, APLP1, APLP2, APOBEC2, APOE, ARF4, ARHGDIA, ARID5B, ARPC1A, ARPC3, ASAH1, ASB2, ASH2L, ASPHD1, ATF7IP2, ATP1B2, ATP1B3, ATP2A2, ATP5F1B, ATP5F1C, ATP5F1D, ATP5IF1, ATP5MC1, ATP5MC3, ATP5ME, ATP5MK, ATP5PD, ATP5PF, ATP5PO, ATP7B, B2M, BDNF, BET1, BEX1, BIK, BLVRB, BMERB1, BMP4, BMP5, BMP7, BNC1, BNIP3, BST2, BTF3, C1orf105, C1orf53, C6orf136, CA11, CACNB2, CALD1, CALM1, CALM2, CALR, CAP2, CASP6, CAVIN3, CCDC141, CCDC69, CCDC80, CCND2, CD200, CD248, CD44, CD9, CDC42EP1, CDH2, CDH3, CDKN1C, CFI, CFL2, CHCHD10, CIB2, CKAP4, CKM, CKMT2, CLEC11A, CLIC1, CLIC3, CLIC5, CLTA, CMYA5, CNN1, CNN3, CNPY2, CNTNAP4, COL11A1, COL11A2, COL1A1, COL1A2, COL21A1, COL3A1, COL5A1, COL5A2, COL6A2, COL9A3, COPB2, COPE, COPG1, COPZ2, CORIN, CORO6, COX4I1, COX5A, COX5B, COX6A1, COX6A2, COX6B1, COX6C, COX7B, COX7C, COX8A, COXFA4, CPNE1, CPNE5, CPVL, CRB2, CREB3L1, CREM, CRIP2, CRISPLD2, CRYAB, CSRP2, CSRP3, CST3, CTNNA3, CTSH, CTSL, CUTA, CXADR, CXCL12, CYC1, CYCS, DAB2, DAD1, DAP, DCBLD2, DCN, DDOST, DKK1, DKK3, DLAT, DPF3, DRC8, DSG2, DSTN, EBPL, EEF1B2, EEF1D, EFEMP1, EHD3, EIF1B, EIF3E, EIF3K, EIF4E2, EIF4EBP1, ELOVL5, EMILIN2, EML4, ENO3, ESRRG, ETV1, EVA1B, EZR, FABP3, FADS1, FADS2, FAM114A1, FBXO2, FBXO32, FCGRT, FGF12, FGF13, FHL2, FHOD3, FIGN, FILIP1, FITM1, FKBP10, FKBP14, FKBP7, FLNA, FLRT3, FN1, FRMD3, FRZB, FSD2, FST, FSTL3, FTL, FXYD5, G0S2, GABRA2, GADD45GIP1, GALNT1, GAPDH, GAR1, GARNL3, GAS1, GATM, GJA1, GJA3, GLS, GNG11, GNG12, GNG5, GNL3, GOLGA8B, GOT1, GPC3, GPC4, GPI, GPR22, GPRIN3, GPX1, GPX8, GSTM4, GSTP1, GULP1, GYPC, H2AJ, H2AZ1, H2BC21, H3-3B, HACD1, HACD2, HACD3, HADHB, HCFC1R1, HDAC9, HDLBP, HEG1, HIPK3, HK1, HLA-B, HNRNPA1, HRC, HRH2, HSBP1L1, HSP90AA1, HSP90B1, HSPB1, HSPB3, HSPB7, HSPB8, ID1, ID3, IDH1, IDH3A, IFI27L2, IFITM2, IFITM3, IFT20, IFT25, IGFBP3, IGFBP5, IL6ST, ILF2, IMMP1L, IQGAP1, IRX3, ITGB1BP2, ITM2C, JMJD1C, KCNIP2, KCNJ5, KCNK6, KCNMB4, KDELR1, KDELR2, KDELR3, KDR, KIFAP3, KPNA2, KRT18, KRT19, KRT8, LAMA2, LAMA5, LAMB1, LAYN, LBH, LDB3, LDHB, LEPROTL1, LGALS1, LMAN1, LMAN2, LMNA, LMO2, LMO7, LMOD2, LOXL1, LRP2, LRRC10, LRRC39, LRRC49, LRRN3, LRRN4, LTBP1, LTBP4, LUM, LY6E, LY6H, MAGED1, MAN1A1, MAP3K20, MAP4, MARCKS, MARVELD1, MASP1, MB, MDFI, MDH1, MED25, MEF2A, MEF2C, MEGF8, MESD, MEST, MGP, MGST1, MGST3, MITF, MLIP, MME, MMP15, MMP2, MOAP1, MPC1, MPPED2, MT-ATP6, MT-ATP8, MT-CO1, MT-CO2, MT-CO3, MT-CYB, MT-ND1, MT-ND2, MT-ND3, MT-ND4, MT-ND4L, MT-ND5, MTSS1, MTUS1, MTUS2, MYBPC3, MYH10, MYH11, MYH6, MYH7, MYH7B, MYL12B, MYL2, MYL3, MYL4, MYL7, MYLK3, MYOCD, MYOM1, MYOZ2, MYRF, MYZAP, NACA, NANS, NAV1, NAXE, NCAM1, NDN, NDRG2, NDUFAF4, NDUFB1, NDUFB4, NDUFB9, NDUFC1, NDUFS2, NDUFV3, NEBL, NES, NEXN, NHERF1, NIPSNAP2, NKX2-5, NLRP1, NME1, NME4, NPM1, NPNT, NPPA, NPW, NR1D2, NREP, NRP1, NSG1, NSMCE1, NUDT4, NXPH2, OAT, OBSCN, ODC1, OGFRL1, OLFML3, OLR1, P3H1, P4HA1, P4HA2, P4HB, PABPC1, PALS1, PAM, PARM1, PAX6, PCGF5, PCOLCE, PCSK1N, PDCD4, PDHA1, PDK1, PDLIM5, PDPN, PFKP, PFN1, PGAM2, PGRMC1, PHLDA1, PITX2, PKM, PKP2, PLAC9, PLAT, PLN, PLPP3, PLS3, PLTP, PLXNB2, PODXL, PON2, POPDC1, POPDC2, POPDC3, POSTN, PPIB, PPM1K, PPP1R12B, PPP1R13B, PPP1R14C, PPP1R1A, PRDX2, PRKACA, PRMT1, PROX1, PRR13, PRRC1, PRRX1, PRSS35, PSIP1, PSMA5, PSMA7, PSMD8, PSMG2, PTBP1, PTCHD1, PTGES3L, PTGIS, PTMA, PTN, PTP4A3, PTPRF, PXDN, PXK, PYCR1, RAB11FIP1, RAB1A, RAB33A, RAB34, RABAC1, RAC1, RACK1, RAMP2, RANBP1, RASL11B, RBM20, RBM24, RBM3, RBMX, RBP1, RBPMS2, RCN1, RCN2, REC8, RETREG1, REXO2, RHOB, RHOBTB3, RIMS1, RNF115, RNF181, RNF207, RNF7, RNF8, RNPC3, ROR1, RPL10, RPL10A, RPL11, RPL12, RPL13, RPL13A, RPL14, RPL15, RPL18, RPL18A, RPL19, RPL23, RPL23A, RPL26, RPL27A, RPL28, RPL29, RPL3, RPL30, RPL31, RPL32, RPL34, RPL35, RPL35A, RPL36, RPL36AL, RPL37, RPL37A, RPL38, RPL39, RPL4, RPL41, RPL5, RPL6, RPL7, RPL7A, RPL9, RPLP2, RPN1, RPS11, RPS12, RPS14, RPS15, RPS15A, RPS16, RPS18, RPS19, RPS2, RPS20, RPS21, RPS23, RPS24, RPS25, RPS27, RPS27A, RPS28, RPS3, RPS3A, RPS4X, RPS5, RPS6, RPS8, RPS9, RPSA, RRBP1, RSRP1, RTL8C, RTN4, RXRG, RYR2, S100A10, S100A11, SAR1A, SARAF, SCP2, SCRN1, SDC2, SDHA, SEC13, SEC61A1, SEC61B, SEC61G, SEC62, SELENOF, SELENOM, SELENOP, SELENOW, SERF2, SERPINB9, SERPING1, SERPINH1, SET, SEZ6L2, SFPQ, SFRP1, SGCA, SH3BGR, SH3BGRL3, SH3RF2, SHD, SHISA5, SIGMAR1, SLC1A5, SLC20A2, SLC25A4, SLC27A6, SLC2A1, SLC40A1, SLC4A3, SLC7A7, SLC8A1, SLCO3A1, SLIT3, SMPX, SMYD1, SNCA, SND1, SNRPA, SNRPB, SNRPD1, SNRPD2, SNTA1, SNX17, SNX2, SORBS2, SORBS3, SOSTDC1, SOX11, SOX6, SPARC, SPATS2L, SPHKAP, SPOCK1, SRSF1, SRSF9, SSR1, SSR2, SSR4, STK26, STK39, STMN2, STOM, SUB1, SUCLG1, SURF4, SVIL, SYCE1L, SYNPO2L, TAC3, TAGLN, TAGLN2, TALDO1, TBX5, TCAP, TCEA3, TCF25, TDP2, TECRL, TESC, TFPI2, TGFB2, TGM2, THY1, TIMP1, TIMP3, TIPARP, TKT, TMBIM4, TMED9, TMEM151A, TMEM160, TMEM179B, TMEM38A, TMEM59, TMEM88, TMEM98, TMOD1, TMSB10, TMSB4X, TNNC1, TNNI1, TNNI3, TNNI3K, TNNT1, TNNT2, TOX, TPI1, TPM1, TPM3, TPM4, TPT1, TRAM1, TRAPPC2L, TRDN, TRH, TRIM55, TRIM63, TSHZ2, TSPAN3, TSPAN5, TSPO, TTN, TUBA1C, TUBB, TUBB2B, TWSG1, TXN, TXNDC12, TXNL1, UBA52, UBE2K, UCHL1, UFM1, UGP2, UNC45B, UPK3B, UQCR10, UQCR11, UQCRB, UQCRC1, UQCRFS1, UQCRH, USP28, VCAM1, VCL, VDAC1, VEGFA, VEGFC, VGLL3, VIM, VWDE, XIRP1, XPO4, YIF1A, YIPF5, ZFHX4, ZNF706
Column: mmc2.xlsx-Con_vs_mito_Atrial-gene_id; mmc2.xlsx-Atrial-gene_id; mmc2.xlsx-unique_Atrial_DE_gene-Gene_list; mmc2.xlsx-unique_Atrial_DE_gene-Gene_list_1

Genes (277): AATF, ABRACL, ACAT2, ACKR3, ACTA2, ACTB, ACTC1, ACTG1, ACTG2, ACTN1, ACTR3, ADAMTS9, AKAP12, ANKS1B, ANXA5, AOPEP, APOE, ARHGDIB, ARL4D, ARPC2, ARPC5, ASPN, ATP1B1, ATP1B3, B2M, B3GALT2, BAG2, BAMBI, BCAM, BCHE, BDKRB1, BDNF, BEX2, BEX3, C12orf75, CALR, CAP1, CCDC80, CCN1, CCN2, CCND1, CDH11, CDH3, CDK1, CDKN1A, CDKN2A, CEBPD, CFI, CLIC3, CLU, CNN1, CNN2, COL11A1, COL14A1, COL1A1, COL1A2, COL3A1, COL5A1, COL6A1, COL6A2, COL6A3, COX17, CREB3L1, CRISPLD2, CTSB, CXADR, CYCS, DAP, DCN, DEGS1, DKK1, DLK1, DPYSL3, DSC3, DSP, DSTN, DYNLL1, EDN3, EFEMP1, EMP3, EPAS1, ERRFI1, FABP5, FADS2, FAM114A1, FBLN1, FBN2, FERMT2, FIBIN, FILIP1, FILIP1L, FLNA, FLNB, FLRT3, FLT1, FN1, FSTL3, FTL, GCA, GLIPR1, GUCY1A1, H1-2, H2AZ1, HAND1, HGF, HLX, HMGA2, HPCAL4, HSP90AA1, HSP90B1, HSPA8, HSPB1, HSPB6, HSPB7, HSPD1, HSPE1, ID1, ID3, IER3, IGFBP3, IGFBP5, IGFBP7, ILK, ISL1, ISYNA1, ITGA1, JUN, KCTD12, KDELR2, KDR, LAMA5, LAMB1, LBH, LDHA, LGALS1, LGALS2, LHX9, LIMA1, LMCD1, LMO4, LOX, LRRN3, LUM, LY6H, MAB21L2, MAP1B, MAP4, MARCKS, MEST, MFAP4, MFGE8, MGP, MGST3, MMP2, MYH9, MYL12A, MYL6, MYL7, MYL9, MYRF, NDN, NEBL, NEK7, NEXN, NHERF1, NID2, NLRP1, NNMT, NPM1, NPNT, NPY, NUSAP1, OLFML1, P4HA2, PALLD, PCOLCE, PCSK1N, PDLIM1, PDLIM3, PDLIM5, PDLIM7, PEG10, PENK, PFN1, PLAC9, PLAGL1, PLAT, PLD3, PLOD2, PLP2, PLTP, PMP22, PODXL, PROCR, PRSS35, PTMA, PTMS, PTN, RAD21, RAI14, REC8, REEP1, REXO2, RGS2, RHOBTB3, RIMS1, RPL22L1, RPS12, RPS27L, RSRP1, S100A11, SAT1, SCG2, SCRG1, SELENOM, SELENOW, SEMA3C, SERPINE1, SERPINE2, SFRP1, SFRP2, SLC16A3, SLC25A4, SLC34A2, SLC7A7, SLIT3, SMIM3, SNRPA1, SNX2, SNX3, SPARC, SPDL1, SPRR2F, SRPX, STC1, STC2, STXBP6, SYNPO2, TAGLN, TAGLN2, TENT5A, TFDP2, TFPI, TFPI2, TGFB1I1, TGFBI, THY1, TIMP1, TM7SF2, TMBIM6, TMED2, TMEM160, TMEM88, TMSB4X, TNFRSF12A, TNNI1, TOP2A, TPM1, TPM2, TPM3, TPM4, TPX2, TSPAN3, TTN, TUBA1A, TUBA1B, TUBA1C, TUBB6, TXN, UBE2C, UPK3B, VCAN, VCL, VIM, WDR1, ZNF704, ZYX
Column: mmc2.xlsx-SC1-gene_id

Genes (206): ACTA2, ACTB, ACTG1, ACTG2, ACTN1, ACTN4, ACTR3, AKAP12, ANKS1B, ANXA3, ANXA5, APOE, ARPC2, ARSI, ASPN, ATF3, ATP1B3, BAMBI, BCHE, BDKRB1, C12orf75, CALR, CAP1, CAPNS1, CAVIN1, CBX3, CCN1, CCN2, CCND1, CD9, CDKN3, CEBPD, CENPF, CFI, CFL1, CKAP2, CLTB, CLU, CNN1, CNN2, COBLL1, COL11A1, COL1A1, COL1A2, COL3A1, COL6A2, COTL1, CRABP2, CSRP1, CTSV, CYSTM1, DKK1, DSTN, DUSP1, EDNRA, ELOVL5, EMP3, ENAH, ERRFI1, EZR, FABP5, FAM177A1, FERMT2, FHL1, FILIP1, FILIP1L, FLNA, FLNB, FLRT3, FN1, FSCN1, FSTL3, GADD45B, GBP1, GLIPR1, GNB2, H4C3, HBEGF, HGF, HMGB2, HNRNPA1, HPCAL4, HSPB1, HSPB6, HSPB7, HSPD1, HSPE1, IER3, IGFBP3, IGFBP5, IGFBP7, ILK, INHBA, JUN, KHDRBS1, KLF6, KRT10, KRT8, LDHB, LGALS2, LMCD1, LMNA, LMO4, LMOD1, LRP2, LRRC59, LRRN3, MARCKS, MDK, MEST, MFAP4, MGP, MMP2, MT-ATP8, MT-ND4L, MYADM, MYH10, MYH9, MYL12A, MYL12B, MYL6, MYL9, NELL1, NEXN, NHERF1, NLRP1, NNMT, NPM1, NPNT, NPY, NUSAP1, OGFRL1, OLFML3, P4HA2, PALLD, PARM1, PCOLCE, PCP4, PDCD4, PDLIM1, PDLIM3, PDLIM5, PDLIM7, PEA15, PELO, PFKP, PHLDA3, PLTP, PODXL, PRSS35, PTMA, PTMS, PTN, RAB32, RAC1, RAD21, RAI14, RBP1, REC8, RHOC, RRAS, RSRP1, RTN4, S100A11, SELENOM, SELENOP, SERPINE1, SERPINE2, SLC16A3, SLIT3, SOSTDC1, SPRR2F, SRM, SRSF9, STK38L, STXBP6, SYNPO2, TAGLN, TAGLN2, TFDP2, TFPI2, TGFB1I1, TGFBI, TGFBR1, TMPO, TNC, TNFRSF12A, TNNI1, TNNT2, TOP2A, TPM1, TPM2, TPM4, TSPAN3, TTN, TUBA1A, TUBA1C, TUBB2A, TUBB2B, TUBB6, UGP2, VCAN, VCL, VIM, WDR1, ZYX
Column: mmc2.xlsx-SC2-gene_id

Genes (481): ABRACL, ACKR3, ACSL3, ACTA2, ACTB, ACTC1, ACTG1, ACTG2, ACTN1, ACTN4, ACTR2, ACTR3, ADAMTS5, ADAMTS9, AEBP1, AMOTL1, ANAPC16, ANKRD1, ANKS1B, ANTXR1, ANXA1, ANXA3, APELA, APLP1, APLP2, APOE, APP, ARHGDIB, ARPC2, ARPC5, ASCC3, ASH2L, ASPHD1, ATP1B1, ATP1B3, ATP7B, B2M, BAG2, BAMBI, BCAM, BCAT1, BCHE, BEX2, BMP4, BNC1, BNIP3, BSG, BST2, BZW1, C1orf21, C7, CA11, CACYBP, CADM1, CALD1, CALM1, CALU, CAP1, CARHSP1, CAVIN1, CCDC146, CCDC3, CCN1, CCN2, CCN4, CCNB1, CCND1, CCT3, CCT5, CD248, CD44, CDH11, CDH3, CDKN1A, CDKN2B, CDKN3, CDON, CEBPD, CENPF, CFI, CFL1, CIRBP, CLDN6, CLEC11A, CLIC1, CLIC3, CNN1, CNN2, CNN3, CNTNAP4, COBLL1, COL11A1, COL14A1, COL15A1, COL1A1, COL1A2, COL21A1, COL3A1, COL4A1, COL5A1, COL5A2, COL6A1, COL6A2, COL6A3, COL8A2, COL9A3, COMT, CRABP2, CRB2, CRIP2, CRLS1, CSTB, CTSB, CTSH, CTSV, CXADR, CYCS, DCN, DDX21, DEGS1, DIO3, DLK1, DMKN, DPH3, DPP4, DPYSL3, DSP, DSTN, DYNLL1, EAPP, EBNA1BP2, EDNRA, EGFL6, EGFLAM, EIF4G2, EIF5B, EMP3, ENDOD1, ENO1, EPAS1, ERBB4, ERRFI1, EZR, F2R, F3, FAM114A1, FBLN2, FBN1, FBN2, FBXO2, FERMT2, FHL1, FHL2, FIBIN, FILIP1, FIS1, FLNB, FLRT3, FLT1, FMOD, FN1, FRZB, FSTL1, FTH1, FTL, GAPDH, GBP1, GCA, GEM, GFPT2, GLIPR1, GLIPR2, GNAI1, GNAS, GNB4, GNG11, GNG5, GPX4, GRN, GUCY1A1, H1-2, H2AZ1, H4C3, HCFC1R1, HGF, HIF1A, HIGD1A, HK1, HMGA2, HMGB1, HMGB2, HMGN3, HSP90AA1, HSPA4, HSPA8, HSPB1, HSPB6, HSPD1, HSPE1, HSPH1, ID1, ID2, IDH1, IER3, IFITM2, IGFBP3, IGFBP5, IGFBP7, IL1R1, IL6ST, ILK, ISLR, ISYNA1, ITGA1, ITGA3, ITGAV, ITGB1, ITM2C, JPT1, KCTD12, KDELR2, KPNA2, KRT18, KRT19, KRT8, LAMA5, LBH, LDHA, LDOC1, LEPROTL1, LGALS1, LGALS2, LGALS3, LGALS3BP, LIMA1, LMCD1, LMOD1, LOX, LOXL2, LRP2, LRRC59, LRRN3, LRRN4, LUM, LY6H, MAP1B, MAP4, MAPRE1, MARCKS, MBNL1, ME1, MEST, MFAP4, MFGE8, MGP, MME, MMP2, MSRB3, MXRA8, MYEF2, MYH9, MYL12A, MYL7, MYLK, MYO10, MYRF, NAXE, NEBL, NECTIN2, NELL1, NEO1, NES, NEXN, NFKBIZ, NHERF1, NID2, NNMT, NPNT, NPTN, NPW, NPY, NRP1, NSG1, NUCKS1, NUDC, NUPR1, NUSAP1, ODC1, OGFRL1, OLFML3, OSTC, P4HA2, PALLD, PAPPA, PARD6B, PARM1, PCDH10, PCDH18, PCP4, PCSK1N, PDCD4, PDCD5, PDGFRA, PDLIM1, PDLIM3, PDLIM5, PDLIM7, PDPN, PEG10, PELO, PFN1, PHACTR2, PHLDA1, PICALM, PKM, PLAC9, PLAGL1, PLAT, PLD3, PLK2, PLN, PLOD2, PLTP, PODXL, POSTN, PRCD, PRDX1, PRELID1, PRNP, PRSS23, PSIP1, PSMA4, PSMA7, PTGES3, PTGIS, PTMA, PTN, PTP4A1, PTPRF, PTX3, PXK, RAB31, RAC1, RACK1, RAI14, RAMP2, RAN, RANBP1, RBP1, RBP7, RCN3, REC8, REEP1, RGS1, RGS2, RGS4, RGS5, RHOBTB3, RHOC, RIMS1, RNF19A, ROR1, RPAIN, RPL12, RPL13, RPL23, RPL23A, RPL26, RPL5, RPL7, RPL7A, RPL9, RPS12, RPS14, RPS24, RPS27L, RPS3, RPS3A, RPS4X, RPS4Y1, RPS8, RPS9, RSPO2, RSRP1, RSU1, S100A10, S100A11, S100A13, SARAF, SAT1, SBDS, SCG2, SCRG1, SDC2, SELENOM, SELENOW, SEMA3C, SERPINB9, SERPINE1, SERPINE2, SERPINE3, SERPINF1, SERPING1, SET, SFRP1, SH3BGRL3, SLC25A4, SLC2A1, SLC40A1, SLC7A7, SLIRP, SLIT3, SMIM3, SNAI2, SNCA, SNRPA1, SOSTDC1, SPARC, SPON2, SPRR2F, SPTBN1, SRPX, STC2, STIP1, STK38L, STMN1, STMN2, TAC3, TAGLN, TFPI, TFPI2, TGFB1I1, TGFBI, THBS1, THY1, TIMP1, TM7SF2, TMEM151A, TMEM160, TMEM59, TMEM88, TMEM98, TMSB10, TMSB4X, TNC, TNFAIP6, TNFRSF11B, TNFRSF12A, TNNC1, TNNT1, TNNT2, TOP2A, TPM1, TPM2, TPM3, TPM4, TPT1, TPX2, TRAPPC2L, TSPAN3, TTN, TUBA1A, TUBA1B, TUBA1C, TUBB, TUBB4B, TUBB6, UBE2C, UGP2, UPK3B, VCAN, VCL, VDAC1, VIM, VLDLR, VMP1, WDR1, YIPF5, YWHAZ, ZEB2, ZYX
Column: mmc2.xlsx-SC3-gene_id

Genes (305): ACSL4, ACTA2, ACTB, ACTC1, ACTG1, ACTG2, ACTN1, ACTN4, ACTR2, ACTR3, ADAMTS9, AKAP12, AKR1B10, ANKS1B, ANXA3, ANXA5, APELA, APOE, APP, ARPC2, ARPC5, ARSI, ASCC3, ASPN, ATP10D, ATP1B3, BAG2, BCHE, BDKRB1, BDNF, BEX3, C12orf75, CALD1, CALR, CAP1, CAPN2, CAVIN1, CCN1, CCN2, CCND1, CD44, CD9, CD99, CDH11, CDH2, CDKN1A, CENPF, CFI, CHCHD2, CHRM2, CIRBP, CLEC11A, CLIC3, CLIC4, CLU, CNN1, CNN2, CNN3, COBLL1, COL11A1, COL14A1, COL1A1, COL1A2, COL3A1, COL4A1, COL5A1, COL5A2, COL6A1, COL6A2, COL6A3, COMT, CORO1C, COTL1, COX17, CRABP2, CYCS, DEGS1, DLK1, DPYSL3, DSC3, DSTN, DUSP1, DYNLL1, DYNLT1, EBNA1BP2, EDNRA, EFEMP1, EFNB2, ELOVL5, EMC7, EMP3, ENAH, ERRFI1, ETS2, EZR, F2R, FAM177A1, FBN1, FBN2, FBXO2, FERMT2, FHL1, FILIP1, FILIP1L, FLNA, FLNB, FLRT2, FN1, FSTL1, FSTL3, GADD45B, GBP1, GLIPR1, GNG11, GPC3, GPX1, H1-2, H4C3, HACD1, HAND1, HBEGF, HGF, HMGA2, HMGB2, HSP90AA1, HSP90B1, HSPA5, HSPA8, HSPB1, HSPB6, HSPB7, HSPD1, HSPE1, ID3, IDH1, IER3, IGFBP5, IGFBP7, IL18, IL6ST, ILK, ITGA1, ITGB1, ITM2C, JUN, KIF5B, KLF6, KRT18, KRT19, KRT8, LBH, LGALS2, LGALS3BP, LIMA1, LMCD1, LMO4, LMOD1, LOX, LPP, LRRC59, LRRN3, LUM, MAP1B, MAP4, MARCKS, MARCKSL1, MDK, MFAP4, MFGE8, MGP, MGST3, MME, MMP2, MYADM, MYH10, MYH9, MYL12A, MYL12B, MYL6, MYL7, MYL9, MYLK, NAXE, NEBL, NES, NEXN, NHERF1, NID2, NNMT, NPNT, NPPB, NPTN, NPY, NREP, NRP2, NUCKS1, ODC1, OGFRL1, OLR1, PALLD, PAPPA, PARVA, PBX3, PCDH10, PCOLCE, PDCD4, PDIA3, PDLIM1, PDLIM3, PDLIM5, PDLIM7, PDPN, PEA15, PEG10, PHLDA3, PHLDB2, PHTF2, PLAC9, PLK2, PLN, PLOD2, PLP2, PLS3, PODXL, POLE4, PPFIBP1, PRCD, PRSS23, PRSS35, PTN, PTPN11, RAB23, RAI14, RBP1, RCAN1, REC8, RGS2, RHOBTB3, RHOC, RIMS1, RPL13A, RPS12, RPS15A, RTN4, S100A10, S100A6, SARAF, SBDS, SCG2, SELENOM, SELENOP, SELENOW, SERPINE1, SERPINE2, SFRP1, SLC16A3, SLC25A4, SLC2A1, SLC39A6, SLC40A1, SLC7A7, SLMAP, SLPI, SNAP23, SNRPB, SORT1, SPRR2F, SPTBN1, SRPX, STC2, STK38L, SVIL, SYNPO2, TAGLN, TAGLN2, TFDP2, TFPI2, TGFB1I1, TGFBI, TGFBR1, THY1, TMED2, TMEM151A, TMEM88, TMEM98, TNC, TNFRSF12A, TNNI1, TOP2A, TPM1, TPM2, TPM3, TPM4, TSPAN3, TTN, TUBB6, TXN, UGP2, UPK3B, VCAN, VCL, VIM, WDR1, WSB1, ZYX
Column: mmc2.xlsx-SC4-gene_id

Genes (757): AASDHPPT, AATF, ABRACL, ACKR3, ACTA2, ACTB, ACTG2, ACTN1, ADAM15, ADAMTS5, ADAMTS9, ADD3, ADGRA2, ALKBH7, ANAPC11, ANKS1B, ANLN, ANP32B, ANP32E, ANTXR1, ANTXR2, ANXA2, ANXA3, ANXA4, ANXA6, ANXA8L1, AOPEP, AP2S1, APLP1, APLP2, APOE, APP, ARHGAP11A, ARHGDIB, ARL6IP1, ARPC2, ASH2L, ASPHD1, ASPM, ASPN, ATAD2, ATP1B1, ATP1B3, ATP5PF, ATP7B, AURKA, AURKB, B3GALT2, BAMBI, BARD1, BCAM, BCAT1, BCHE, BCO2, BEX2, BIRC5, BLCAP, BMP4, BNC1, BNIP3, BRI3, BST2, BUB1, BUB1B, BUB3, C12orf75, C1orf21, C7, CA11, CACYBP, CADM1, CALD1, CALM2, CALU, CAPNS1, CARHSP1, CAV2, CBLN2, CBX1, CBX3, CBX5, CCDC184, CCDC3, CCDC34, CCN4, CCNA2, CCNB1, CCNB2, CCND1, CCT5, CD200, CD248, CD44, CD63, CD81, CD82, CD83, CD99, CDC20, CDCA2, CDCA3, CDCA8, CDCP1, CDH1, CDH11, CDH3, CDK1, CDK5RAP2, CDKN1A, CDKN1C, CDKN3, CDON, CEBPD, CENPA, CENPE, CENPF, CENPK, CENPM, CENPN, CENPU, CENPW, CEP55, CFI, CFL1, CHAC1, CHCHD10, CHRDL2, CHRM2, CHSY1, CILP, CIP2A, CKAP2, CKAP2L, CKAP4, CKAP5, CKB, CKS1B, CKS2, CLDN6, CLEC11A, CLIC3, CLSPN, CMC2, CMTM3, CNIH4, CNN2, CNOT7, CNTNAP4, COBLL1, COL11A1, COL14A1, COL15A1, COL1A1, COL1A2, COL3A1, COL4A1, COL4A2, COL5A1, COL5A2, COL6A1, COL6A2, COLGALT1, COMMD4, COMMD6, COX7C, CPED1, CRABP2, CRB2, CREB3L1, CRIP2, CRISPLD2, CSE1L, CSTB, CTSB, CTSH, CTSV, CXADR, CYCS, CYSTM1, CYYR1, DAB2, DBF4, DCN, DDIT4, DDR2, DDX39A, DEGS1, DEK, DEPDC1, DIAPH3, DIO3, DKK1, DKK2, DLGAP5, DLK1, DMKN, DNAJC22, DNAJC9, DNMT1, DPYSL3, DSG2, DSP, DTYMK, EAPP, ECT2, EDNRA, EEF1E1, EFEMP2, EFNA1, EGFL6, EGFLAM, EIF3M, EIF4B, EMILIN1, EMP2, EMP3, ENAH, ENDOD1, ENY2, EPAS1, ERBB4, EVA1B, EXOSC8, EXT1, EZH2, EZR, F2R, F3, FABP5, FAM177A1, FANCI, FBLN1, FBLN2, FBLN5, FBN1, FBXO2, FBXO25, FBXO5, FEN1, FERMT2, FGFR1, FHL2, FILIP1, FIS1, FKBP10, FKBP7, FLNA, FLNB, FLRT2, FLT1, FMO1, FMOD, FN1, FREM1, FREM2, FRMD4B, FRZB, FSTL1, FTL, FXR1, FXYD5, FXYD6, FZD6, G2E3, GABARAPL1, GALNT7, GCA, GCFC2, GCNT2, GEM, GFPT2, GGH, GINS2, GLIPR1, GLIPR2, GLO1, GMNN, GNAI1, GNB4, GNG11, GPC3, GPX4, GTSE1, GUCY1A1, GULP1, GYPC, H1-3, H1-4, H2AJ, H2AX, H2AZ1, H2AZ2, H4C3, HAS2, HEBP2, HELLS, HGF, HINT1, HJURP, HMGA1, HMGA2, HMGB1, HMGB2, HMGB3, HMGCS1, HMGN2, HMGN3, HMMR, HNRNPA1, HNRNPA2B1, HNRNPA3, HNRNPD, HNRNPH3, HNRNPR, HOOK1, HP1BP3, HPCAL4, HSBP1L1, HSP90AA1, HSP90AB1, HSPA5, HSPA8, HSPB6, HSPB7, HSPD1, HSPE1, ID1, ID2, ID3, ID4, IDH1, IFI16, IFITM2, IFT25, IGDCC3, IGFBP3, IGFBP5, IGFBP7, IL11RA, IL1R1, IL6ST, ILK, INKA1, IQGAP1, ISLR, ISYNA1, ITGA1, ITGA3, ITGA5, ITGA8, ITGAV, ITGB3BP, ITM2C, IVNS1ABP, JPT1, JUNB, KALRN, KCNN2, KCTD12, KDELR2, KDR, KIF11, KIF18A, KIF20A, KIF20B, KIF21A, KIF22, KIF23, KIF2C, KIF4A, KIFC1, KLHDC8B, KNL1, KNSTRN, KPNA2, KRT18, KRT19, KRT8, LAMA5, LAMC1, LBH, LBR, LDHA, LDOC1, LEPROTL1, LGALS1, LGALS2, LGALS3BP, LGALS8, LIMA1, LIMCH1, LIMS1, LMCD1, LMNB1, LMO4, LOX, LOXL1, LOXL2, LRATD2, LRP2, LRRC1, LRRC17, LRRC32, LRRN4, LSAMP, LSM3, LSM4, LSM5, LUM, LY6H, MAD2L1, MAGED1, MAGED2, MALSU1, MAP1A, MAP1B, MARCKS, MCM4, MCM7, MDC1, MDFI, MELK, MEST, MFAP4, MFGE8, MGP, MIS18BP1, MKI67, MME, MMP2, MND1, MRC2, MRPL33, MSN, MSRB3, MT2A, MTCH1, MTHFD2, MXRA5, MXRA8, MYEF2, MYL7, MYLK, MYRF, MZT1, NASP, NAV1, NAXE, NCAPD2, NCAPG, NCAPG2, NCAPH, NDC80, NEBL, NEK2, NEK6, NELL1, NEO1, NES, NETO2, NHERF1, NICOL1, NID1, NID2, NLRP1, NMU, NNMT, NOP58, NPM1, NPNT, NPW, NPY, NRBP1, NREP, NRP1, NSG1, NUCKS1, NUF2, NUPR1, NUSAP1, NXPH2, ODC1, OGFRL1, OLFML3, OLR1, ORC6, OST4, P3H1, P3H4, P4HA1, P4HA2, P4HB, PA2G4, PAICS, PALLD, PALS1, PAPPA, PARD6B, PARM1, PARP1, PARVA, PBK, PCBD1, PCDH10, PCDH18, PCLAF, PCNA, PCP4, PDCD4, PDE1A, PDGFRA, PDHX, PDLIM2, PDLIM3, PDLIM7, PDPN, PEG10, PERP, PGK1, PHACTR2, PHF19, PHLDA1, PIMREG, PKHD1L1, PKM, PLA2G12A, PLAC9, PLAGL1, PLAT, PLD3, PLEKHA1, PLK1, PLK2, PLLP, PLOD1, PLOD2, PLP2, PLS3, PLTP, PNRC1, PODXL, PPIA, PRCD, PRKCI, PRR11, PSAT1, PSRC1, PTGES3, PTGIS, PTK7, PTMA, PTMS, PTP4A1, PTPRF, PTTG1, PTX3, PXK, PYCR1, QSOX1, RAB11FIP1, RAB31, RAB33A, RAC1, RACGAP1, RAD21, RAD51AP1, RAD51C, RAI14, RAMP2, RAN, RANBP1, RASSF7, RBMX, RBP1, RBP7, RCN1, RCN3, REC8, REEP1, RGS2, RHNO1, RHOBTB3, RHOC, RHPN2, RIMS1, RIMS2, ROR1, RPAIN, RPL11, RPL13, RPL23A, RPL26, RPL34, RPL37, RPL5, RPL7, RPS14, RPS23, RPS24, RPS27L, RPS3, RPS3A, RPS4Y1, RRAS, RRBP1, RRM1, RRM2, RSPO2, RSRP1, RSU1, RTL8C, RTN3, RTN4, S100A10, S100A11, S100A13, SACK1D, SAE1, SARAF, SCG2, SCRG1, SDC2, SEC11C, SELENOM, SELENOP, SEMA3C, SEMA3E, SERF2, SERINC3, SERPINB9, SERPINE2, SERPINE3, SERPINF1, SERPING1, SERPINH1, SFRP1, SGO1, SGO2, SH3BGRL3, SKA2, SKA3, SLC16A10, SLC2A1, SLC39A10, SLC39A8, SLC7A7, SLIT2, SMC2, SMC4, SMIM3, SNAI2, SNCA, SNRPB, SNRPD1, SNRPF, SNX2, SOX6, SPAG5, SPARC, SPC25, SPDL1, SPINT2, SPON2, SPRR2F, SPTBN1, SRM, SRPX, STC2, STIP1, STK26, STMN1, STMN2, STOM, STX4, SUPT16H, SVIL, SVIP, SYNGR2, SYNPO, TAC3, TACC3, TAGLN, TCOF1, TDO2, TEK, TFDP2, TFPI, TFPI2, TGFB1, TGFB1I1, TGFBI, THBS1, THY1, TIMP1, TIMP3, TK1, TM4SF1, TM7SF2, TMEM14B, TMEM151A, TMEM160, TMEM37, TMEM59, TMEM88, TMEM97, TMEM98, TMPO, TMSB10, TMSB15A, TMSB4X, TNNC1, TNNT1, TNNT2, TOP2A, TPM2, TPM4, TPRKB, TPX2, TRAPPC2L, TRIP13, TROAP, TSC22D1, TSC22D3, TSPAN3, TSPAN5, TSTD1, TTK, TUBA1A, TUBA1B, TUBA1C, TUBB, TUBB2A, TUBB4B, TUBB6, TUSC3, TXNIP, TYMS, UBE2C, UBE2S, UBE2T, UPK3B, USP1, VAMP8, VCAM1, VCAN, VCL, VGLL3, VIM, VLDLR, VRK1, WARS1, WLS, ZBED11, ZDHHC12, ZEB2, ZWINT, ZYX
Column: mmc2.xlsx-SC5-gene_id

Paper: PMC10188643 (part 1 of 2)
